Source: Rummagene, which extracts columns of genes from supplementary tables. Genes are given as human symbols even where the study used another organism, and not in the table's order.

Genes (1834): AASDHPPT, ABCA3, ABCA7, ABCB1, ABCB9, ABCC1, ABHD5, ABHD8, ABLIM2, ABLIM3, ACACB, ACADM, ACBD5, ACER2, ACHE, ACOX2, ACSF2, ACSL5, ACSM3, ACTA2, ACYP2, ADAM23, ADAMTS12, ADAMTS15, ADAMTS17, ADAMTS5, ADAMTS9, ADAT1, ADCK1, ADCY10, ADCY8, ADHFE1, ADM, ADPGK, AFAP1, AFAP1L2, AFF2, AGAP2, AGBL1, AGPS, AHCYL2, AHRR, AIDA, AK5, AKAP5, AKR1C4, ALCAM, ALDH1L2, ALDH7A1, ALKBH7, ALKBH8, ALOX5, ALOX5AP, ALOXE3, ALPP, ALS2CL, ALX4, AMZ2, ANGEL1, ANGEL2, ANGPTL2, ANK1, ANKFY1, ANKRD13A, ANKRD13B, ANKRD18B, ANKRD34A, ANKRD42, ANKRD46, ANKRD6, ANKRD9, ANKUB1, ANO2, ANOS1, ANXA7, AOX1, AP1M2, APBA1, APLN, APOLD1, ARB2A, ARC, ARHGAP19, ARHGAP22, ARHGAP29, ARHGAP30, ARHGAP6, ARHGDIB, ARHGEF1, ARHGEF16, ARHGEF26, ARHGEF6, ARID3A, ARID5B, ARL14, ARL3, ARL4C, ARL4D, ARMCX5, ARRDC2, ARRDC4, ASAP3, ASB8, ASF1B, ATE1, ATG10, ATG16L2, ATOH7, ATP10A, ATP6V1G2, ATP8B4, ATPSCKMT, ATRNL1, AVPI1, AXL, B3GALT5, B3GAT3, B4GALNT1, B4GALNT3, BAAT, BACH2, BAG1, BARX2, BATF2, BBC3, BBS7, BCAS4, BCL10, BCL2L13, BCL7A, BCL7B, BDKRB2, BEST3, BEX2, BFSP1, BHLHE41, BICC1, BICD2, BICDL1, BIK, BIRC3, BLCAP, BLK, BLM, BMF, BMP2, BMP7, BNIP3L, BPNT1, BRIP1, BRME1, BSN, BTBD16, BTG2, BTG4, BUD13, C10orf88, C11orf86, C12orf76, C14orf132, C16orf46, C18orf32, C18orf54, C19orf12, C1QL4, C1QTNF2, C1QTNF3, C1QTNF8, C1R, C1orf53, C21orf58, C2CD2, C2CD2L, C2CD4C, C2orf72, C2orf81, C3, C3orf52, C3orf70, C4BPB, C4orf36, C4orf46, C5orf46, C6orf136, C7, C8orf48, C9orf40, CA1, CA10, CA2, CA3, CABP7, CACNA1G, CACNA1I, CACNA2D1, CACNA2D4, CACNB4, CACNG7, CADM1, CALB1, CALHM5, CAMK1G, CAPN6, CARD16, CARMIL3, CASP3, CASP6, CASZ1, CATSPERG, CAV2, CBLN2, CBS, CCDC148, CCDC60, CCDC85A, CCHCR1, CCIN, CCKAR, CCL2, CCL20, CCL24, CCL4, CCNB3, CCND2, CCNE2, CCNJ, CCR1, CD163L1, CD200, CD34, CD44, CD47, CD55, CD96, CDC25C, CDC42, CDC50A, CDCA2, CDCA3, CDCA7, CDH10, CDH11, CDH12, CDH13, CDH18, CDH6, CDH8, CDK18, CDK20, CDKN2B, CELF3, CELF5, CELSR3, CENPE, CENPI, CENPL, CEP164, CEP170, CEP250, CEP57L1, CEP70, CERKL, CES2, CFAP157, CFAP20DC, CFAP263, CFAP300, CFAP95, CFD, CFH, CFP, CHAF1B, CHD7, CHGB, CHI3L1, CHIC2, CHMP2B, CHMP4C, CHN1, CHRM4, CHRNA3, CHRNB2, CHST11, CHST3, CHST6, CHURC1, CIB2, CKMT1B, CLBA1, CLCN5, CLCN6, CLCN7, CLDN1, CLDN5, CLGN, CLIC5, CLMB, CLMP, CLOCK, CLSPN, CLTRN, CMBL, CMIP, CMKLR1, CMTM8, CNTLN, CNTN1, CNTN5, CNTNAP1, CNTNAP2, CNTNAP3, COBL, COBLL1, COG6, COL12A1, COL13A1, COL14A1, COL17A1, COL27A1, COL2A1, COL9A2, COMMD10, COMMD2, COMMD8, COQ8A, CORO1A, CPA5, CPLANE2, CPLX2, CPNE7, CPNE8, CRABP2, CREB3L4, CREBL2, CRIM1, CRISPLD1, CRYBA4, CRYBG2, CRYBG3, CSF1, CSGALNACT1, CSMD3, CSRNP3, CSRP2, CST7, CTDSPL, CTLA4, CTNND1, CTPS2, CWF19L2, CX3CL1, CXCL14, CXCL8, CXCR6, CXXC5, CYB5R2, CYB5R5, CYGB, CYP24A1, CYP39A1, CYP4F11, CYP4F2, CYP4F3, CYRIA, CYS1, D2HGDH, DACT1, DAGLB, DAPK2, DBH, DCAF17, DCBLD1, DCBLD2, DCLK1, DDA1, DDAH1, DDHD1, DDIT4, DENND11, DENND1A, DENND2B, DENND3, DENR, DEPTOR, DGKA, DGKD, DHDH, DHRS3, DIO2, DIPK1A, DIRAS2, DISP1, DKK2, DLEU7, DLGAP1, DMBT1, DMRTA1, DNA2, DNAH5, DNAH7, DNAH9, DNAJB1, DNAJB9, DNAJC1, DNAJC3, DNM1, DNM3, DNMT3B, DOC2A, DOCK4, DOCK9, DORIP1, DPF1, DPF3, DPP4, DPY19L2, DPY19L4, DPYD, DPYSL4, DPYSL5, DRAM1, DRD1, DRD2, DSC2, DTWD1, DTX1, DTX4, DUSP15, DUSP22, DUSP6, DYNLT4, DZIP1, E2F8, EBF1, EBF3, EBI3, ECM2, EDA2R, EEA1, EEIG1, EFCAB11, EFEMP1, EFNA2, EFNA5, EFNB1, EFNB2, EFNB3, EFR3B, EGF, EGFR, EGR1, EGR2, EHD2, EHD3, EHF, EIF2S3, EIF5A2, ELAPOR1, ELL, ELOVL5, ELOVL7, ELP1, EML2, EMP2, ENC1, ENG, ENPP1, ENPP5, EPHA10, EPHA2, EPHA3, EPHA4, EPHA5, EPHB1, EPHB2, EPHB3, EPHX1, ERBB3, ERC2, ERICH1, ERLIN2, ERN1, ESCO2, ESF1, ESM1, ESRRG, ETFRF1, ETNK2, ETV1, EXO1, EYA1, F11R, F2RL2, F3, F5, FAAP24, FAF2, FAM110B, FAM117B, FAM120A, FAM131A, FAM131B, FAM131C, FAM133A, FAM167A, FAM168A, FAM171A2, FAM181B, FAM78A, FAM78B, FAM9B, FANCC, FANCM, FAS, FBXL13, FBXL4, FBXW7, FCHO1, FCRLB, FDXACB1, FERRY3, FGD2, FGF14, FGF2, FGF9, FGFR2, FHIP1A, FIRRM, FIZ1, FKBP1B, FLG, FLG2, FLNC, FLRT3, FLT1, FLT4, FLYWCH2, FMNL2, FNBP1L, FNDC4, FNDC5, FNIP2, FOLR1, FOSL2, FOXN3, FOXO1, FOXRED2, FOXS1, FREM2, FRMD4A, FRMPD1, FRMPD4, FRS2, FURIN, FUT9, FXYD6, FYCO1, FZD2, FZD9, GAA, GABRA1, GABRA2, GABRA5, GABRG1, GABRP, GADD45A, GADD45B, GALNT1, GALNT5, GALNT6, GAS7, GASK1A, GCNT1, GDAP1, GDAP1L1, GDF11, GDF15, GEN1, GFER, GFPT1, GFPT2, GGH, GGT7, GGTLC2, GHR, GIGYF1, GINS1, GINS2, GIPC1, GJA5, GJB3, GJC1, GK, GLCE, GLIPR1L1, GLIPR2, GLP2R, GLRB, GLS2, GLT8D2, GLUL, GMFG, GNAI3, GNB3, GNG11, GNG12, GNG2, GNG7, GNPTAB, GNRHR, GOLGA7B, GOLGA8B, GOLT1A, GOPC, GPAM, GPM6B, GPR137B, GPR137C, GPR158, GPR162, GPR180, GPR45, GPR55, GPR65, GPRC5A, GPRIN3, GRAMD1C, GRAP2, GRHL1, GRHL3, GRID2, GRIN2B, GRIP2, GRK4, GSC, GSTM4, GUCY1B1, GULP1, GYG2, H2BC21, H2BC3, HADH, HAPLN1, HAPLN2, HAS2, HAUS1, HCN1, HDAC9, HEBP1, HEBP2, HECW1, HELLS, HEPH, HERC3, HEXD, HEXIM2, HHIP, HIP1, HJURP, HKDC1, HLA-DMB, HLA-DPA1, HLCS, HMGA2, HMGB3, HMGCS2, HMX2, HOXA13, HOXA3, HOXA4, HOXB13, HOXB3, HOXC11, HOXC13, HOXC6, HOXD9, HPCAL1, HPCAL4, HPS1, HRH1, HRNR, HS6ST2, HSD17B3, HSD17B4, HSDL1, HSH2D, HSPA1L, HSPB2, HSPB3, HSPB8, HSPBAP1, HTATIP2, HTR2A, HYDIN, IBTK, ICMT, ICOSLG, IDH1, IER3, IER5L, IFI44L, IFIT2, IFIT3, IFT38, IFT54, IGBP1, IGDCC4, IGFBP5, IGFL1, IGFL2, IGFL3, IGSF10, IGSF3, IGSF9, IGSF9B, IKBKB, IL15, IL15RA, IL1B, IL1RAPL1, IL22RA1, IL24, IL2RG, IL31RA, IL4R, IL6ST, IMPA2, INAVA, INCENP, INF2, INHBA, INPP1, INPP5D, INPP5J, INSIG1, INSYN1, INSYN2B, IQCH, IQCJ, IQGAP2, IQUB, IRS1, ISL2, ISLR, ISM2, ISOC1, ITGA1, ITGA11, ITGA4, ITGA6, ITGAM, ITGAX, ITGB2, ITGB3, ITGB4, ITGB8, ITIH4, ITM2C, ITPKA, ITPR1, ITPRIP, JADE1, JAG1, JAG2, JAKMIP2, JCAD, JMY, KANK2, KANK3, KATNAL1, KAZALD1, KBTBD11, KBTBD7, KBTBD8, KCNA1, KCNA10, KCNC4, KCND3, KCNG1, KCNH2, KCNH7, KCNJ11, KCNJ12, KCNK1, KCNK10, KCNK3, KCNMB4, KCNN1, KCNQ2, KCNQ3, KCNT1, KDELR3, KDM1B, KDM5B, KDSR, KHDRBS3, KIAA0040, KIAA1210, KIF11, KIF17, KIF21B, KIF27, KIFAP3, KIFC3, KISS1, KITLG, KLF17, KLF2, KLF5, KLHL13, KLHL14, KLHL21, KLHL24, KLHL29, KLHL30, KLRC2, KLRC3, KLRG1, KPNA5, KPNA7, KRABD3, KRABD5, KRT14, KRT16, KRT222, KRT34, KRT4, KRT5, KRT6A, KRT6B, KRT75, KYNU, L1CAM, LAMA1, LAMA4, LAMTOR3, LAPTM5, LARS2, LASP1, LAT2, LCAT, LCE1B, LCK, LCOR, LCTL, LDB2, LEFTY1, LEFTY2, LEPR, LETM2, LGALS3, LGR4, LGR5, LHFPL4, LHX1, LHX6, LHX9, LIMCH1, LIN52, LIN7C, LITAF, LLGL2, LMBR1, LMCD1, LMNB1, LMO1, LMO3, LNPK, LPIN3, LPXN, LRATD1, LRIG1, LRIG3, LRRC15, LRRC23, LRRC32, LRRC4B, LRRC7, LRRC9, LRRK1, LRRN3, LTBP1, LUM, LYPD1, LYPD6, MACROH2A2, MAFK, MAGEA3, MAGEE1, MAML2, MAN2A2, MAOA, MAOB, MAP2K3, MAP2K6, MAP3K13, MAP3K14, MAP4K2, MAPK8IP2, MAPK9, MAPRE2, MAPRE3, MARCKSL1, MARCO, MATN2, MBLAC1, MBNL1, MBNL2, MBNL3, MBOAT1, MCM10, MDGA2, ME3, MED21, MED28, MED29, MEF2C, MEIS1, MELK, MEOX1, MET, METRN, METTL8, METTL9, MEX3A, MEX3D, MFAP5, MFSD2A, MGAT3, MGAT5, MGLL, MGP, MICAL2, MID1, MINAR1, MKNK2, MKX, MLLT11, MMAA, MMP12, MMP3, MMP7, MN1, MOCS1, MORN4, MPP1, MPP2, MRAP2, MRPL18, MS4A15, MSC, MSI1, MSLN, MST1R, MT1G, MT1X, MTM1, MTMR7, MUS81, MXI1, MYCN, MYCT1, MYH15, MYL1, MYL2, MYO16, MYO5B, MYOCD, MYOF, MYOM1, MYOZ2, MYT1, N4BP3, NACC2, NADSYN1, NAGA, NAGPA, NALF2, NAP1L3, NARS2, NBPF1, NCAPD3, NCF4, NCK2, NDEL1, NDFIP2, NDUFC1, NECTIN1, NECTIN3, NECTIN4, NEDD1, NEDD9, NEK10, NEK8, NELL1, NELL2, NEMP2, NES, NETO1, NEXMIF, NF2, NFATC2, NFE2, NFIA, NFIB, NFKB2, NFKBIE, NGFR, NHEJ1, NHLRC2, NHLRC3, NICOL1, NIPAL1, NIPAL3, NIPAL4, NIPSNAP3B, NKIRAS1, NKX3-2, NLRP1, NLRP10, NLRP3, NMB, NMNAT2, NMU, NOL4, NOTCH4, NPB, NPC1, NPDC1, NPFFR1, NPL, NPPB, NR1I2, NR4A1, NR4A2, NR4A3, NR6A1, NRCAM, NRG3, NRGN, NRP1, NRTN, NRXN2, NTF3, NTN4, NUDT16L1, NUP50, NXPH4, NXT2, OAS3, OCLN, OCRL, OLAH, OLFM1, OPRK1, OSBPL11, OSBPL3, OSGIN2, OSMR, OTUB2, OTUD4, OTX1, OXTR, PACSIN2, PADI1, PADI3, PAFAH1B3, PALM2AKAP2, PALM3, PALMD, PAMR1, PAPPA, PAQR4, PARD3B, PARD6G, PARM1, PARN, PARP3, PASK, PAX8, PCDH1, PCDH18, PCDH7, PCDHA12, PCDHB2, PCDHB8, PCDHGA1, PCDHGA10, PCDHGA11, PCDHGA2, PCDHGA4, PCDHGA5, PCDHGA6, PCDHGA8, PCDHGA9, PCDHGB1, PCDHGB2, PCDHGB5, PCDHGB6, PCDHGB7, PCID2, PCMTD2, PCNX2, PCYT1B, PDCL3, PDE1C, PDE4B, PDE5A, PDE6B, PDE7A, PDE7B, PDGFB, PDIA5, PDIK1L, PDK3, PDK4, PDLIM1, PEAR1, PECR, PELI1, PER3, PEX19, PFKFB4, PGF, PHACTR3, PHGDH, PHLDA1, PHLDB2, PHLDB3, PI15, PIK3CB, PIK3IP1, PIMREG, PIP4K2A, PIP4K2B, PITPNC1, PITPNM3, PITRM1, PIWIL1, PIWIL4, PKDREJ, PKIB, PKNOX1, PLA2G4C, PLA2G7, PLAAT1, PLAC1, PLAC8, PLAGL2, PLAU, PLB1, PLCB4, PLCH1, PLCH2, PLCL2, PLCXD1, PLCXD2, PLEKHA2, PLEKHA7, PLEKHA8, PLEKHB1, PLEKHB2, PLEKHG1, PLEKHH2, PLEKHM2, PLK3, PLP1, PLPP3, PLSCR4, PLXDC2, PLXNA2, PLXNA4, PNKD, PNMA3, PODNL1, POGLUT2, POGLUT3, POLA1, POLE3, POLH, POM121, POMGNT1, POU2F2, PPARA, PPARG, PPARGC1A, PPFIA1, PPL, PPM1H, PPM1K, PPM1L, PPP1CB, PPP1R14B, PPP1R14C, PPP1R15A, PPP1R3B, PPP1R3C, PPP2R2C, PPT2, PRDM1, PRH2, PRICKLE1, PRIM1, PRIMA1, PRKAR1B, PRKCA, PRKCE, PRKG2, PRND, PRODH, PRR16, PRR4, PRR5L, PRRG1, PRRT3, PRSS16, PRSS33, PRSS35, PRUNE2, PSEN2, PSG1, PSG7, PSIP1, PSMD5, PSRC1, PTBP2, PTER, PTGER2, PTGIR, PTGIS, PTGS1, PTN, PTP4A3, PTPN1, PTPN22, PTPRB, PTPRJ, PTPRN2, PTPRR, PTPRU, PXMP2, PXN, PYGO1, PYGO2, RAB11FIP4, RAB12, RAB23, RAB27B, RAB33B, RAB5IF, RAB6A, RAB6B, RAB8B, RAB9B, RABGGTA, RAC2, RAD21, RAD50, RAD51, RAD54B, RAET1E, RALGDS, RAP2A, RAPGEF2, RAPGEF3, RAPGEF5, RARRES2, RASA3, RASAL1, RASGEF1C, RASGRF1, RASGRF2, RASGRP4, RASL11B, RASSF3, RASSF4, RASSF6, RAVER2, RBBP4, RBFOX1, RBFOX3, RBM47, RBP4, RBPJ, RCAN1, RCC1, RCOR2, RDH10, RDH13, RDM1, RELB, RELL2, RENBP, REV3L, RFTN1, RFX2, RFX7, RGL1, RGS14, RGS2, RGS20, RGS9, RHBDF2, RHBDL3, RHOJ, RHOU, RIC3, RILPL2, RIMBP2, RIMKLA, RIMS2, RIN1, RINL, RIPK2, RIPOR2, RMI1, RMI2, RMND5A, RNASE2, RNASE7, RNF122, RNF144B, RNF150, RNF152, RNF167, RNF175, RNF19B, RNF217, RNF43, ROBO4, ROGDI, ROR1, RORC, RP2, RPE65, RPP25, RPS6KA3, RPS6KA6, RRAD, RRAGB, RRAGD, RRM2, RRM2B, RRP12, RSBN1, RSPH3, RSPO3, RSPRY1, RTKN, RTKN2, RTL5, RTN1, RTN4R, RUNDC1, RUNDC3A, RYR2, S100A4, S1PR1, S1PR3, S1PR4, S1PR5, SAA1, SACK1H, SALL1, SALL4, SAMD10, SAMD11, SAMD12, SAMHD1, SAV1, SCARF1, SCARF2, SCEL, SCG2, SCG3, SCN1B, SCN2A, SCN3B, SCN4B, SCN8A, SCNN1A, SCRG1, SCRN3, SDHAF2, SDK1, SDR16C5, SEC14L5, SEC23B, SEC24A, SEC31A, SEC61A2, SELENBP1, SEMA3A, SEMA3C, SEMA3D, SEMA3E, SEMA3F, SEMA3G, SEMA4F, SEMA6B, SEMA7A, SERINC5, SERPINA3, SERPINB7, SERPINE2, SERPINF1, SERPINF2, SERTAD4, SESN1, SESN2, SFMBT1, SFMBT2, SFRP1, SFT2D2, SFXN5, SGMS2, SGO1, SGPP1, SGSH, SGTB, SH2D5, SH3BP2, SH3PXD2A, SH3RF3, SHE, SHISA2, SHISA4, SHISA9, SHISAL1, SHMT1, SHOC1, SHPK, SHROOM2, SIAH3, SKA1, SKP2, SLAMF7, SLC10A4, SLC12A4, SLC13A3, SLC14A1, SLC16A14, SLC16A8, SLC16A9, SLC19A2, SLC22A15, SLC22A17, SLC22A5, SLC25A37, SLC25A42, SLC25A43, SLC25A45, SLC25A48, SLC26A11, SLC26A2, SLC28A3, SLC29A3, SLC2A10, SLC2A2, SLC2A6, SLC2A8, SLC30A2, SLC31A2, SLC33A1, SLC35A1, SLC35C1, SLC35F3, SLC35F5, SLC37A1, SLC38A3, SLC39A10, SLC39A9, SLC43A2, SLC44A5, SLC49A4, SLC67A2, SLC6A17, SLC6A2, SLC8A1, SLC8A3, SLC9A1, SLC9A6, SLCO1C1, SLFN12L, SLIT2, SLITRK1, SLITRK6, SLN, SLX4, SMAD2, SMAD5, SMAD6, SMCR8, SMN2, SMOC1, SNAI2, SNRPA1, SNX10, SOAT2, SOBP, SOCS2, SOCS7, SOSTDC1, SOX18, SOX2, SOX5, SOX6, SOX8, SOX9, SP110, SP140, SP4, SP6, SPANXC, SPC24, SPC25, SPIRE1, SPNS2, SPOCD1, SPOCK1, SPON1, SPSB4, SPTBN5, SQOR, SRGN, SRP14, SRRM3, SSTR2, SSTR5, ST6GALNAC1, STAMBPL1, STARD5, STC1, STEAP1, STIL, STING1, STK10, STK3, STK31, STK38, STK38L, STMN1, STMN2, STON2, STRA6, STRADB, STS, STX1B, STX6, STXBP6, SULF1, SULF2, SULT1A1, SUSD4, SV2A, SVIP, SWAP70, SYBU, SYCP2L, SYN2, SYNE1, SYNE2, SYNGR1, SYP, SYPL2, SYT12, SYT2, SYT3, SYT4, SYT5, SYTL3, SYTL5, TAB1, TACO1, TAF12, TAF4B, TAFA2, TAFA5, TANC1, TBC1D25, TBC1D9, TBX10, TBX2, TBX3, TBX5, TBXAS1, TCEAL2, TCERG1L, TCF19, TCHP, TCN1, TDRD6, TENT5A, TENT5C, TET1, TEX19, TFEB, TFEC, TFRC, TG, TGFA, TGFB2, TGFB3, TGFBI, TGM1, THAP10, THBS1, THBS4, THRB, THSD4, THSD7B, TIGAR, TIPE3, TLL1, TLN2, TLNRD1, TLX2, TM4SF18, TM4SF19, TMBIM1, TMC5, TMC8, TMCC2, TMCO4, TMED7, TMEM100, TMEM126A, TMEM132D, TMEM144, TMEM145, TMEM14A, TMEM151A, TMEM151B, TMEM158, TMEM160, TMEM176A, TMEM176B, TMEM182, TMEM187, TMEM198, TMEM200C, TMEM218, TMEM229B, TMEM37, TMEM40, TMEM47, TMEM54, TMEM71, TMEM74, TMEM86A, TMPRSS2, TMPRSS3, TMSB15B, TMTC2, TMTC3, TNC, TNFAIP3, TNFAIP6, TNFRSF10B, TNFRSF11B, TNFRSF14, TNFSF15, TNIK, TNNT2, TNS4, TOB1, TOR1B, TOX, TP53INP1, TP63, TP73, TPK1, TPM1, TPRG1, TPST1, TPST2, TRAF1, TRIB1, TRIB2, TRIL, TRIM24, TRIM29, TRIM3, TRIM35, TRIM54, TRIM55, TRIM69, TRIML2, TRPM6, TRPM7, TRPS1, TSHZ1, TSHZ3, TSLIG1, TSLIG3C, TSPAN11, TSPAN13, TSPEAR, TSPOAP1, TSPYL1, TSPYL2, TSPYL5, TSPYL6, TSSK1B, TTC21A, TTC38, TTC8, TTPA, TTYH1, TUBA4A, TUBB2A, TUBB3, TULP3, TWSG1, TXK, TXLNB, TXNDC16, TXNIP, TXNRD3, TYMP, TYRP1, UAP1L1, UBA6, UBAP1, UBE2D4, UBE2E2, UBE2G1, UBE2N, UBE2QL1, UCN, UFM1, UGDH, UGP2, UNC13A, UNC45A, UNC5C, UNC5CL, UNC5D, UNC80, UPP2, USP18, USP51, UST, VAMP5, VANGL1, VCAN, VEGFC, VGF, VGLL2, VGLL3, VIPR1, VLDLR, VMA21, VNN1, VPS45, VSIG10L, VSIG2, VSTM1, VWA5B2, VXN, WDR27, WDR35, WDR62, WDR76, WHR1, WNK3, WNT2B, WNT3, WNT5A, WNT5B, WWC1, WWTR1, XIRP1, XKR7, XPC, XYLT2, YWHAB, ZBED2, ZBTB32, ZBTB7A, ZCCHC24, ZCWPW1, ZDHHC20, ZDHHC3, ZDHHC8, ZEB2, ZFAND2B, ZFP30, ZFP91, ZFP92, ZFYVE27, ZHX3, ZMAT3, ZMIZ2, ZMYND11, ZNF107, ZNF114, ZNF138, ZNF23, ZNF230, ZNF239, ZNF280A, ZNF280C, ZNF337, ZNF354A, ZNF365, ZNF37A, ZNF385A, ZNF385B, ZNF430, ZNF467, ZNF470, ZNF503, ZNF512B, ZNF519, ZNF529, ZNF550, ZNF563, ZNF577, ZNF579, ZNF582, ZNF616, ZNF648, ZNF665, ZNF667, ZNF672, ZNF675, ZNF70, ZNF703, ZNF704, ZNF77, ZNF775, ZNF841, ZNF862
Column: cddis2017345x3.xlsx-siRAD21_DEGs_NOT_rescued_by_Myc-Unnamed_1
Caption: Click here for additional data file

Genes (1535): AARD, ABAT, ABCA1, ABCA12, ABCA13, ABCA5, ABCB5, ABCB6, ABCC10, ABCC3, ABCG1, ABCG2, ABHD2, ABTB1, ACAT2, ACCS, ACER3, ACOT4, ACTL6A, ADAM11, ADAM12, ADAM19, ADAM20, ADAMTS1, ADAMTS10, ADAMTS13, ADAMTS2, ADAMTS3, ADAMTS6, ADAMTS7, ADAMTSL1, ADAMTSL4, ADAMTSL5, ADCK2, ADCY1, ADCY2, ADCY6, ADCYAP1R1, ADPRH, ADRA1B, ADRA2C, ADRB2, AFF1, AFF3, AFG2A, AHNAK2, AKAP12, AKR1C3, ALAD, ALDH3A2, ALDH3B1, ALDOC, ALG2, AMH, AMOT, AMOTL1, AMT, AMY2B, ANGPTL4, ANK2, ANKAR, ANKRD44, ANKRD45, ANKRD54, ANO8, ANP32B, ANTXR2, AOC2, APBB3, AQP3, AR, ARAP2, ARHGAP18, ARHGAP23, ARHGAP24, ARHGAP27, ARHGAP31, ARHGAP4, ARHGEF10, ARHGEF17, ARHGEF18, ARK2C, ARL5B, ARMH1, ARMH4, ARNT2, ARPP21, ARSA, ARSJ, ARVCF, ASGR1, ASNS, ASTN1, ASTN2, ASXL3, ATAD2, ATAD3A, ATAD5, ATG2A, ATG4C, ATL2, ATP1B1, ATP23, ATP2C2, ATP5IF1, ATP6V0A1, ATP8A2, ATP8B1, AURKAIP1, AURKB, B3GALNT2, B3GNT5, B4GALNT4, BAG5, BAHCC1, BAMBI, BBS1, BBS12, BBS4, BBS9, BCAM, BCAS3, BCAT1, BCCIP, BCL11A, BCL2L1, BCL2L12, BCL2L2, BCL6, BCLAF3, BDNF, BEND3, BEND4, BEND7, BID, BIRC7, BKGD, BLID, BMI1, BMP4, BMP6, BMPR2, BOLA3, BRCA1, BRCA2, BRI3BP, BTBD18, BTBD19, BTBD8, BTN2A2, BTNL9, BUB1B, BZW2, C11orf96, C14orf39, C19orf47, C1QTNF6, C1RL, C1orf116, C1orf159, C1orf198, C1orf74, C22orf23, C3orf62, C6orf132, CA12, CACYBP, CADM3, CADM4, CALCOCO1, CALCRL, CALML4, CAPS2, CARD11, CARD14, CASC3, CASP1, CATSPER1, CATSPER2, CBX5, CCDC122, CCDC138, CCDC150, CCDC198, CCDC3, CCDC34, CCDC40, CCDC43, CCDC62, CCDC80, CCDC85B, CCDC86, CCN4, CCNE1, CCNG2, CCNJL, CCNYL1, CCPG1, CD180, CD24, CD4, CD82, CDC25A, CDC45, CDC6, CDCA5, CDH4, CDH5, CDHR1, CDK1, CDK19, CDK2, CDR2L, CDSN, CDT1, CEACAM1, CEBPB, CEL, CELF2, CENPH, CENPK, CENPM, CENPN, CENPO, CENPP, CENPQ, CENPV, CENPW, CEP112, CEP120, CEP128, CEP152, CEP97, CERCAM, CFAP251, CFHR3, CFL2, CFLAR, CGAS, CHAC1, CHAF1A, CHDH, CHEK1, CHFR, CHMP1B, CHRNA5, CHRNA9, CHRNB1, CHST10, CHSY1, CHTF18, CIP2A, CITED1, CLCA2, CLCN2, CLCN3, CLDN20, CLEC16A, CLIC2, CLK4, CLPP, CLSTN2, CLTCL1, CMKLR2, CMTM7, COL11A2, COL18A1, COL4A4, COL5A3, COL8A1, COMTD1, COPS3, COQ3, CORO2A, CORO2B, COX11, CPAP, CPEB4, CPSF3, CRACD, CRB2, CRHR1, CRIP2, CRYZ, CSE1L, CSF2RA, CSMD2, CST6, CSTF2, CSTF2T, CSTF3, CTBS, CTDSPL2, CTH, CTIF, CTNNBIP1, CTSO, CTTNBP2NL, CUX2, CWF19L1, CXADR, CXCR5, CXXC4, CYLD, CYP26B1, CYTL1, DAAM2, DCHS1, DCLRE1A, DCLRE1B, DCPS, DCTPP1, DDR2, DDX23, DDX43, DDX60, DDX60L, DENND2C, DES, DEUP1, DHCR7, DHFR, DHRS1, DIPK2A, DISC1, DIXDC1, DLAT, DNAAF19, DNAAF9, DNAH1, DNAI3, DNAJC16, DNAJC27, DNAL4, DNMT1, DOCK10, DOCK3, DOCK5, DOCK8, DOHH, DOK5, DONSON, DPYSL2, DPYSL3, DRG2, DSCC1, DSN1, DTL, DTYMK, DUSP10, DUSP18, DUSP9, DUT, DYNC1H1, DYNC1I1, DYNC2I1, DYNC2LI1, DYRK1B, DYSF, E2F1, E2F2, EARS2, EBP, ECM1, ECT2, EDN2, EED, EEF2K, EEPD1, EFNA3, EGFLAM, EGLN3, EHBP1, EHMT2, EID3, EIF2B3, EIF4E, EIF4E2, EIF4E3, EIF4EBP1, EIF4EBP2, ELAC2, ELL2, EME1, ENGASE, ENPP2, ENPP4, EPB41L2, EPG5, EPHX2, EPPK1, EPS8L2, ERAP2, ERBB2, ERBB4, ERCC6L, ERLIN1, ERO1B, ERRFI1, ESPL1, ETFB, EVC, EVI5L, EXD3, EXOSC2, EXOSC6, EXOSC8, EXOSC9, EZH1, EZH2, F12, F13A1, FAM110C, FAM111B, FAM149A, FAM161A, FAM161B, FAM174A, FAM20C, FAM234A, FAM234B, FAM43B, FAM81A, FANCA, FANCB, FANCD2, FANCE, FANCG, FANK1, FASTKD3, FAT2, FAT3, FAT4, FBN2, FBRSL1, FBXL16, FBXL18, FBXL2, FBXL8, FBXO32, FBXO38, FBXO5, FBXW4, FBXW8, FCGRT, FCHO2, FCHSD1, FDX1, FGF21, FGF5, FGFR4, FH, FHIP2A, FIG4, FKBP4, FKBP5, FMN1, FNDC3B, FRA10AC1, FRAS1, FSAF1, FSD1, FSIP2, FUCA1, FUT1, FZD1, FZD10, FZD8, GAB2, GABBR1, GABPB1, GADD45GIP1, GAL3ST3, GALK1, GALNS, GALNT10, GALNT14, GALNT9, GAN, GARIN2, GASK1B, GATC, GBP3, GCAT, GCH1, GCNT2, GDPD1, GEMIN2, GEMIN4, GFOD1, GGA2, GINS3, GINS4, GIT2, GLA, GLI3, GLIPR1, GLMN, GLO1, GLS, GMCL1, GMIP, GMNN, GMPPA, GMPS, GNAO1, GNAQ, GNB1L, GNB4, GNE, GNGT2, GNPNAT1, GOLGA3, GOLGB1, GPC4, GPD2, GPN3, GPNMB, GPR156, GPR17, GPR22, GPR37, GPR39, GPR87, GPRC5B, GPRC5C, GPT2, GPX2, GRAMD2B, GREB1, GRIN2A, GRK2, GRN, GRPEL2, GRWD1, GSDME, GSE1, GSTCD, GSTO2, GTF2A1, GTF2E2, GTPBP8, GXYLT1, H2AC20, H2AC4, H2AC7, H2AC8, H2AX, H3C10, H4C16, H4C9, H6PD, HACE1, HAGH, HAGHL, HAND2, HASPIN, HAUS5, HAUS6, HAUS8, HBP1, HCN3, HECA, HECW2, HEG1, HERPUD2, HEY1, HGSNAT, HIPK2, HIRIP3, HIVEP2, HIVEP3, HLTF, HMBS, HNRNPAB, HOATZ, HOMER1, HOMER2, HOXA1, HOXA2, HOXA5, HOXA7, HOXB9, HOXD4, HPF1, HROB, HS3ST4, HS3ST5, HSD17B14, HSF2BP, HSF4, HSPG2, HTR2C, HUNK, HYAL1, IARS1, ICA1, ICAM3, ID3, IDUA, IFFO1, IFI16, IFIT5, IFT140, IGF1, IGF2R, IGFBP6, IGFBP7, IGFL4, IGSF1, IKBKE, IKZF2, IL12A, IL17D, IL17RD, IL6R, IL7R, ING4, INSYN2A, INTS6L, INTS7, IP6K3, IRAK4, IRF8, ISM1, ITGA7, ITGAE, ITGB3BP, ITGB5, ITGBL1, ITIH5, ITK, ITPR3, ITPRID1, ITPRID2, JAK1, JAK2, JPH2, JUP, KANK1, KATNIP, KCNA2, KCNA3, KCNA4, KCNB1, KCNG3, KCNH1, KCNH8, KCNIP1, KCNJ13, KCNJ2, KCNMB2, KCNMB3, KCTD11, KCTD12, KCTD16, KCTD18, KDM4B, KDM6B, KHK, KIAA0319L, KIAA1217, KIF15, KIF20B, KIF22, KIF24, KIF2C, KIF4A, KLF10, KLF9, KLHDC7A, KLHL11, KLHL15, KMT5C, KNTC1, KPNA3, KRCC1, KRT7, KSR1, L3MBTL3, LAGE3, LAMA5, LAMB2, LAMB3, LAMP3, LARGE1, LAS1L, LCA5, LCN2, LCP1, LDAF1, LEPROT, LGI2, LIMS2, LIN9, LIPA, LIPC, LMBR1L, LMF1, LOX, LPAR2, LPAR6, LPCAT4, LPL, LRFN1, LRFN5, LRP1, LRP10, LRP11, LRP5, LRR1, LRRC27, LRRC45, LRRC4C, LRRC8C, LRRN1, LRRN2, LRRTM4, LRSAM1, LSAMP, LSM2, LSM3, LSP1, LTBP3, LY6G5C, LY96, LYAR, LZTFL1, LZTS1, MACF1, MACROH2A1, MAD2L1, MAF, MAGEA6, MAGEB17, MAGEL2, MAGI2, MAGIX, MAMDC2, MAN2B1, MAN2B2, MANF, MAP1LC3B, MAP1LC3C, MAP2, MAP2K5, MAP3K20, MAP3K8, MAP9, MAPRE1, MAPT, MARF1, MAST4, MAU2, MBTPS2, MCF2L, MCM2, MCM3, MCM4, MCM5, MCM6, MCOLN2, MCTP1, MDGA1, MDH1, MED12L, MEF2D, MEGF10, MEGF6, MFAP3L, MFHAS1, MFSD6, MGAT5B, MGST1, MICAL1, MIIP, MINDY2, MINK1, MIS12, MIS18A, MLANA, MLC1, MMACHC, MMP15, MMP19, MMP9, MMS22L, MND1, MNS1, MNT, MOAP1, MORN2, MPDZ, MPHOSPH6, MPPED2, MRPL11, MRPL12, MRPL13, MRPL35, MRPL41, MRPS26, MRPS34, MSH6, MST1, MTBP, MTMR4, MTUS1, MUC15, MUC5B, MVD, MVK, MXD4, MYADM, MYB, MYBL2, MYD88, MYH13, MYL5, MYLIP, MYO15B, MYO18B, MYO19, MYO3A, MYO6, MYO7B, MYORG, NAA25, NAA38, NAF1, NAGLU, NALF1, NANOS1, NAT10, NAV2, NBR1, NCAM2, NCAPG, NCAPG2, NCAPH, NCAPH2, NCKAP5L, NCLN, NEDD4L, NEGR1, NEIL3, NEK11, NEK7, NET1, NFAT5, NFS1, NHSL2, NICN1, NID1, NIF3L1, NKAIN4, NKX2-1, NKX2-5, NLGN4X, NLRC4, NLRC5, NME7, NNAT, NOC4L, NOD1, NOX4, NOXA1, NOXO1, NPHP3, NPR2, NR2F6, NRBP2, NRG1, NRIP2, NT5DC2, NTAQ1, NTF4, NTHL1, NTM, NTNG1, NTRK2, NTRK3, NTSR1, NUDT15, NUDT5, NUF2, NUFIP1, NUP107, NUP155, NUP205, NUP210, NUP35, NUP43, NUP54, NUP58, NUP85, NUP88, NXT1, OBSCN, ODAD2, OGFOD1, OIP5, OLIG2, OPLAH, OPRD1, OPTN, ORC1, OSBPL1A, OSBPL6, OSCAR, OSCP1, OSGEP, OSTC, OSTM1, OTUD1, OTULINL, OXGR1, P2RY1, P4HTM, PABIR1, PACSIN3, PADI4, PAK3, PALB2, PANK4, PAPLN, PAQR8, PARD6A, PARD6B, PARP14, PARP2, PATL2, PBLD, PBXIP1, PC, PCDHA11, PCDHA13, PCDHA3, PCDHA4, PCDHA5, PCDHA7, PCDHA8, PCDHAC2, PCDHB10, PCDHB6, PCDHGC3, PCGF6, PDCD2L, PDE1B, PDE3A, PDE4A, PDE4C, PDE9A, PDF, PDGFRA, PDK1, PDSS1, PDXP, PDZD2, PDZRN3, PEG10, PER1, PFAS, PGP, PGPEP1, PGRMC1, PHACTR1, PHACTR2, PHACTR4, PHF21B, PI4K2A, PIERCE1, PIF1, PIGA, PIGU, PIK3C3, PIK3R3, PIKFYVE, PITX1, PJA2, PKD1L2, PKD2, PKHD1, PKMYT1, PKN3, PLA2G4A, PLA2G6, PLA2R1, PLAGL1, PLAT, PLBD2, PLCB1, PLCB2, PLCD3, PLD1, PLD5, PLEC, PLEKHA6, PLEKHF1, PLEKHH1, PLEKHM1, PLIN4, PLK4, PLXNB1, PNRC1, PODXL, POGLUT1, POLA2, POLD1, POLD3, POLDIP2, POLE, POLE2, POLQ, POLR2C, POLR3G, POLR3K, POMT1, POP7, POR, PPFIA4, PPIH, PPP1R12B, PPP1R13L, PPP1R16B, PPP1R3D, PPP2R2A, PPP2R2B, PPP4R4, PRADC1, PRAP1, PRDM8, PREB, PRELID1, PRELID2, PRKAB2, PRKACB, PRKAR2A, PRKAR2B, PRKD1, PRLR, PRMT2IP, PROS1, PROX1, PRPS2, PRR7, PRRX1, PRRX2, PRTFDC1, PRTG, PSAPL1, PSAT1, PSG4, PSG5, PSKH1, PSMC3IP, PSORS1C1, PSORS1C2, PSPH, PTBP1, PTCH1, PTDSS1, PTHLH, PTK2B, PTPN21, PTPRG, PTPRH, PTPRM, PTPRN, PWWP2B, PXDN, PYGL, PYROXD2, R3HDM2, RAB11FIP2, RAB11FIP5, RAB36, RAB38, RAB8A, RABL2A, RAC3, RAD1, RAD18, RAD51AP1, RAD54L, RAD9A, RAI2, RANBP1, RAP1B, RAPH1, RARB, RASA1, RASA2, RASD2, RASL10B, RASSF5, RASSF8, RASSF9, RBBP8, RBBP9, RBL1, RBM20, RBM24, RBMS2, RCC1L, REEP1, RELT, RFC1, RFC2, RFC3, RFC4, RFC5, RFLNB, RFWD3, RFX5, RGPD8, RGS16, RGS4, RGS5, RHBDF1, RHD, RHOV, RHPN1, RIBC1, RIGI, RIMS4, RIN3, RIOK3, RIPOR1, RIT1, RNASE4, RNASEH2A, RNASEH2B, RNASEH2C, RNF103, RNF141, RNF207, RNF213, RNF6, RNF8, RNPEPL1, ROMO1, ROS1, RP1, RPA2, RPAP3, RPE, RPP30, RPRD1A, RPS10, RPS6KA2, RPS6KB1, RRAS2, RRM1, RRP1B, RSAD2, RTN2, RTN4, RTN4IP1, RTTN, RUBCN, RUSC2, SAAL1, SAMD1, SAMD13, SAMD4A, SAMD9, SAMD9L, SASH1, SASS6, SATB1, SBK1, SCARA3, SCN2B, SCN3A, SCN5A, SCUBE3, SDC1, SDC3, SDCCAG8, SDF2L1, SECISBP2L, SEL1L3, SELENON, SEMA3B, SEMA4B, SEMA5A, SEMA6A, SERINC2, SERPINB1, SERPINB5, SERPIND1, SESN3, SETBP1, SETD7, SF3B3, SFRP4, SFT2D3, SFXN2, SFXN4, SGCA, SGK1, SGMS1, SH2D3A, SH3D19, SH3RF2, SHC2, SHLD2, SHOX2, SHROOM1, SHROOM3, SIAE, SIK1, SIRT1, SKA3, SLAIN1, SLC16A7, SLC17A5, SLC1A4, SLC1A5, SLC25A1, SLC25A10, SLC25A11, SLC25A17, SLC25A27, SLC26A6, SLC2A13, SLC30A1, SLC35A4, SLC35B4, SLC35D2, SLC35E2B, SLC35F1, SLC36A1, SLC38A1, SLC38A7, SLC39A14, SLC39A3, SLC44A2, SLC45A3, SLC48A1, SLC5A6, SLC66A3, SLC67A1, SLC6A15, SLC6A8, SLC7A11, SLC7A6OS, SLC9A5, SLC9A8, SLCO2B1, SLCO4A1, SLF1, SLFN12, SLFN13, SLFN5, SLIT3, SMC4, SMPDL3A, SMPDL3B, SNAI1, SNRNP25, SNTB1, SNX29, SOCS1, SORBS2, SORL1, SP100, SP8, SPACA9, SPATA31G1, SPATA7, SPEG, SPHK1, SPINK6, SPMIP4, SPOP, SPRED2, SPRED3, SPTB, SPTLC1, SPTLC2, SPTLC3, SRGAP1, SSH1, ST3GAL3, ST3GAL4, STAB1, STARD13, STAT5A, STBD1, STK17B, STK32B, STRBP, STX11, STX7, STXBP3, STYX, SUCLG1, SUCLG2, SUMF1, SUMO2, SUMO3, SURF2, SUV39H1, SUV39H2, SVEP1, SWT1, SYNC, SYNGAP1, SYT1, SYT15, SYT17, SYT7, SYTL1, SZT2, TACC2, TAF5, TAL1, TAP1, TAPBP, TBC1D19, TBC1D24, TBC1D4, TBCEL, TCEA1, TCF15, TCF3, TCN2, TCP11L1, TCP11L2, TDRD7, TEAD1, TECPR2, TECR, TEDC2, TEP1, TES, TESC, TEX9, TFPI, THBS3, THNSL2, THOC3, THOP1, TIFA, TIMM50, TIPIN, TJP2, TK1, TLCD4, TLCD5, TLE2, TLR3, TLX1, TM7SF3, TMBIM4, TMEM106A, TMEM11, TMEM121, TMEM131, TMEM131L, TMEM139, TMEM150A, TMEM170B, TMEM171, TMEM237, TMEM35B, TMEM63C, TMEM80, TMEM87B, TMEM94, TMEM97, TMPO, TNFAIP2, TNK1, TNKS2, TNNC1, TNRC6C, TNS3, TOLLIP, TOM1L2, TOMM34, TONSL, TOPBP1, TP53INP2, TPBG, TPD52L1, TPP1, TPRG1L, TPRKB, TRAIP, TRANK1, TRAPPC5, TRAPPC9, TRIM14, TRIM2, TRIM38, TRIM58, TRIM9, TRMT2B, TROAP, TRPC3, TSPAN1, TSPAN14, TSPAN33, TSPYL4, TSR2, TSSK3, TTC12, TTC33, TTC39C, TTC9, TTK, TTYH2, TUB, TUBA3C, TUBB2B, TYRO3, UBE2M, UBR2, UGT8, UHRF1, ULK1, ULK4, UNC5B, UNG, UNKL, USP1, USP20, USP39, USP43, UTRN, VAMP1, VAMP2, VASH2, VAT1L, VGLL4, VMAC, VPS13B, VPS13C, VPS39, VTN, WASF3, WASHC2C, WBP1, WBP2, WDHD1, WDR19, WDR44, WDR45, WDR97, WDTC1, WFS1, WHAMM, WIPI1, WNT10B, WNT6, WNT9A, WRAP53, WT1, WWC3, XCL1, XKR4, XKR5, XRCC2, XRCC3, XRN1, XTBD1, XYLT1, YAP1, YEATS4, YPEL2, YPEL3, YWHAG, YY2, ZBBX, ZBTB10, ZBTB12, ZBTB2, ZBTB47, ZCCHC17, ZFC3H1, ZFHX2, ZFHX3, ZFPM2, ZFYVE1, ZHX1, ZIK1, ZMYM6, ZNF185, ZNF234, ZNF251, ZNF264, ZNF28, ZNF280B, ZNF30, ZNF345, ZNF362, ZNF367, ZNF396, ZNF397, ZNF41, ZNF423, ZNF429, ZNF436, ZNF439, ZNF44, ZNF442, ZNF443, ZNF449, ZNF490, ZNF517, ZNF530, ZNF551, ZNF610, ZNF621, ZNF69, ZNF695, ZNF771, ZNF782, ZNF791, ZNF792, ZNF84, ZNF853, ZNF92, ZRANB3, ZSCAN23, ZSCAN4, ZSCAN5A, ZSWIM1, ZSWIM4, ZSWIM6, ZW10, ZWILCH, ZWINT
Column: cddis2017345x3.xlsx-siRAD21_DEGs_rescued_by_Myc-Unnamed_1
Caption: Click here for additional data file

Paper: PMC5550886 (part 3 of 3)
